Paper: PMC9200973
Source: Rummagene, which extracts columns of genes from supplementary tables. Genes are given as human symbols even where the study used another organism, and not in the table's order.

Column: fonc-12-888502.nxml--lncRNAs
Caption: downregulated mRNAs in subtype2. The top 10 upregulated and downregulated mRNAs were shown in **Table 3**  The top 10 DEMs between two subtypesNDRG2TMEM38AALBCYP17A1AQP6AIM2LAG3GBP5FCGR1ASLAMF7
Genes (10): AIM2, ALB, AQP6, CYP17A1, FCGR1A, GBP5, LAG3, NDRG2, SLAMF7, TMEM38A
